Source: Rummagene, which extracts columns of genes from supplementary tables. Genes are given as human symbols even where the study used another organism, and not in the table's order.

Genes (26): DNAJA2, DNAJB11, DNAJB12, DNAJC17, DNAJC21, DNAJC3, DNAJC6, DNAJC9, HSP90AA1, HSP90AB1, HSP90B1, HSPA14, HSPA1A, HSPA1B, HSPA1L, HSPA4, HSPA5, HSPA6, HSPA8, HSPA9, HSPB1, HSPB2, HSPB3, HSPB6, HSPB8, HSPD1
Column: 12967_2025_7364_MOESM1_ESM.docx-0-Gene_Symbol

Genes (14): F10, F12, F13A1, F13B, F2, F2R, F3, F5, F7, F8, F8A1, F9, MCFD2, PROC
Column: 12967_2025_7364_MOESM1_ESM.docx-3-Gene_Symbol

Paper: PMC12632137
